Gene lists read by software from the paper's tables and supplementary files (Rummagene). Names were converted to human gene symbols, whatever the organism studied; row order is not kept.

Genes (34): ABCB1 ABCG2 AKT1 AKT2 AKT3 ARID1A ATM ATR ATRX AURKB BARD1 BLM BRAF BRCA1 BRCA2 BRIP1 CCNB1 CCND1 CCND2 CCNE1 CDK1 CDK4 CDK6 CDKN1B CDKN2A CDKN2B CHD4 CHEK1 CHEK2 CTC1 DYNLL1 EMSY ERBB2 FBXO5
Column: 41467_2024_47215_MOESM1_ESM.pdf-1-Unnamed_0

Genes (36): ERBB3 ERBB4 EXO1 EZH2 FANCA FANCC FANCD2 FANCE FANCF FANCG FANCI FANCL FANCM FAT3 GADD45G GINS1 HLTF KMT2A KPNA2 KRAS LIG3 MAD2L2 MAP2K4 MAP3K1 MLH1 MRE11 MSH2 MSH6 MTF2 MUS81 MUTYH MYC MYCL NBN NF1 PABIR1
Column: 41467_2024_47215_MOESM1_ESM.pdf-1-Unnamed_1

Genes (36): MAD2L2 NRAS ORC6 PALB2 PARG PARP1 PAXIP1 PIK3CA PIK3R1 PMS2 POLA1 POLD4 POLE4 POLQ PRPS1 PTEN RAD50 RAD51 RAD51B RAD51C RAD51D RAD52 RAD54L RADX RB1 RECQL RECQL4 RECQL5 RFC5 RICTOR RIF1 RMI1 RPA1 RRM1 SHLD1 SHLD2
Column: 41467_2024_47215_MOESM1_ESM.pdf-1-Unnamed_2

Genes (15): SHLD3 SLFN11 SMARCAD1 SMARCAL1 SRSF1 STN1 SUV39H1 TEN1 TET2 TNPO2 TP53 TRIP13 WEE1 WRN ZRANB3
Column: 41467_2024_47215_MOESM1_ESM.pdf-1-Unnamed_3

Genes (24): CCR7 CD14 CD19 CD27 CD274 CD28 CD33 CD4 CD83 CD8A CHEK1 CLEC4C CTLA4 CXCR4 FUT4 ICOS KIT MUC1 NCAM1 POLA1 POLE PTPRC THBD TNFRSF18
Column: 41467_2024_47215_MOESM1_ESM.pdf-3-Target

Genes (73): ABCB1 ARID1A ARID5B ATM ATR BAP1 BARD1 BLM BRAF BRCA1 BRCA2 BRIP1 CCND1 CCNE1 CDK12 CDKN2A CHD4 CHEK1 CHEK2 CTCF CTNNB1 EPCAM ERBB2 ERCC2 ERCC4 ERCC6 EZH2 FAM111A FANCM FAT3 FBXW7 GABRA6 KRAS MAD2L2 MLH1 MRE11 MSH2 MSH6 MYC MYCN NBN NF1 NRAS PALB2 PARP1 PIK3CA PIK3R1 PMS2 POLD1 POLE PPM1D PPP2R1A PTEN RAD50 RAD51 RAD51B RAD51C RAD51D RB1 RIF1 RPL22 SHLD1 SHLD2 SHLD3 SLC25A40 SMARCA4 SPRTN TP53 TP53BP1 TSC1 TSC2 WRN XRCC6
Column: 41467_2024_47215_MOESM6_ESM.xlsx-Sheet1-Supplementary_Data_3_BROCA-GOv1_panel_gene_list

Genes (16): ARID1A BRCA2 CCNE1 CDK12 CHEK1 ERBB2 FAT3 KRAS MYC NF1 NRAS POLE RAD51C RB1 RIF1 TP53
Column: 41467_2024_47215_MOESM7_ESM.xlsx-Sheet1-Unnamed_16

Genes (35): DNA2 FEN1 LIG1 MCM2 MCM3 MCM4 MCM5 MCM6 MCM7 PCNA POLA1 POLA2 POLD1 POLD2 POLD3 POLD4 POLE POLE2 POLE3 POLE4 PRIM1 PRIM2 RFC1 RFC2 RFC3 RFC4 RFC5 RNASEH1 RNASEH2A RNASEH2B RNASEH2C RPA1 RPA2 RPA3 SSBP1
Column: 41467_2024_47215_MOESM13_ESM.xlsx-Fig_3b-Fig_3b_GSEA_details_of_DNA_replication_pathway_genes_in_clinical_benefit_vs_no_clinical_benefit_groups

Paper: PMC10981752
